Paper: PMC6820656
Gene lists read by software from the paper's tables and supplementary files (Rummagene). Names were converted to human gene symbols, whatever the organism studied; row order is not kept.

Column: 40169_2019_245_MOESM2_ESM.xls-Sheet1-Additional_file_2_Differentially_expressed_mRNAs_between_platinum-resistant_and_platinum-sensitive_HGSC_patients
Caption: 37 platinum-resistant HGSC patients, respectively. A total of 39 miRNAs (Additional file 1) and 1**2**  Additional file 2. Differentially expressed mRNAs between platinum-resistant and platinum-sensitive HGSC patients
Genes (882): WDR38, TRMT9B, TGFBR2, FKBP2, PAM, MANEA, TASOR2, COG6, CPNE8, CFAP184, CIITA, ATAD3B, CYBA, BROX, GZMH, INAFM1, LMBRD2, TIMP3, IZUMO4, CD7, TET1, ASRGL1, FRMD6, RAG1, IYD, IL11RA, BORCS7, CEP97, ADCK5, RAB5B, SLX1B, PYURF, CYP4Z1, ACSL4, EPHA3, GLT8D2, MAP3K11, DYDC2, LYPLA1, SMCR8, ZKSCAN7, SLC25A46, ABRAXAS1, SPIN4, TPBGL, SCOC, PARPBP, RCOR2, CTSW, SESN3, PSMB9, KIF19, ZNF678, ESM1, MBOAT2, NUAK1, MSRB3, LGR4, FHAD1, CMTM6, NKG7, ROR2, ANTXR1, CATIP, NANOG, CCDC126, PRKAA2, CRYGN, RIN1, CFAP119, MYL9, PYGM, REC8, HDX, SLC39A4, MAP4K3, CXCR5, COL4A5, ANKRD46, SBSPON, COMTD1, STXBP4, BPNT1, CTLA4, ABHD13, PUS7L, MZB1, SOX6, ACBD3, TRPV1, BBS10, MMP25, CFAP107, ZBTB48, CD244, NPIPA7, NPIPB12, GCM1, TMC6, FYTTD1, GATA2, PAPSS1, ACSS3, ZNF770, NOXO1, HAUS7, NEK7, MUC1, ZNF597, SH3BGRL2, ZNF322, ACAP1, LRRC73, RGS6, GPATCH2, KLRK1, RIBC1, ZNF92, BCKDHB, FNDC11, ASPH, EXOC5, SDHAF3, BCL11A, CUL9, TCF12, FERMT3, SNX16, PIP4P2, CHST15, CFAP144, SGTB, TYMP, ZBBX, DDTL, FUT6, PFKFB3, UBD, ERCC8, MTMR6, RNF11, NR3C2, ACOX3, PLEKHA3, CIMIP5, CXCL13, CCDC3, TCF4, TNXB, WDR31, ZNF569, MIB2, CDK17, ZNHIT2, HLA-F, ZNF254, SLX1A, PRRG1, SFN, RASL10A, FKBP11, RASAL3, GBP5, TAP1, MYL5, ADGRG5, TRIM23, LIME1, IDH3G, IL18RAP, TCP11L2, NR1D2, UBQLNL, DDR2, TMEM163, RHOBTB3, URI1, TRIQK, POLR2M, CITED1, CYB5R4, KIFC2, LCA5, GBP2, NFATC3, GIN1, ANKRD7, GPT, WDR72, LTB4R, ANXA2R, TOR1AIP1, ITPKA, VWA3B, PCK1, ENTREP1, SLC75A1, ZNF521, C1D, ACKR3, HGF, IMPA1, IL1RAP, VGLL3, CATSPERD, TCIRG1, FAM3C, DPP7, GPAM, BPNT2, CRTAC1, LRRD1, KIF3C, ALG10B, SIGLEC16, CNTNAP3B, OPLAH, NSL1, ZNF391, CDHR4, EVA1C, TXNDC9, SYNGR3, NPIPB13, TMEM64, ANKRD22, ADGRL3, NUDT12, CD27, DBT, GTF2H3, GSTCD, APOBEC3D, PLA2G4B, LMF2, DDHD2, ITGB4, FBXO21, RNPEPL1, SPART, TMC8, MRAS, CLIC4, RAB29, UPP1, RHPN2, CCNA1, ZNF426, SCYL2, AFAP1L2, SPAG8, ZBTB6, NDFIP2, MAB21L3, IL12A, WDR49, PLA2G4A, IL12RB2, CXCR6, CDON, PNCK, TWSG1, OTUD6B, SERINC5, REEP3, RAD9A, ARHGAP28, MT2A, PRKD2, ATP5F1D, HIF1A, FOXJ1, CSNK1G3, RPS6KA5, IGSF21, LYSMD3, WDR11, TAP2, LTA, RASA1, HOXC8, CFAP92, MAK, CPVL, NPFF, TNPO1, MMP23B, WASHC4, AMN, FZD6, TAF1A, CENPQ, HCAR1, CAPZA2, CARMIL2, ATAD3A, KITLG, ZSCAN12, TMEM191C, ECM2, GPR146, PPARG, GAK, LIN9, FOSL1, C1QL4, NTM, FBXO30, ADAD2, GNLY, CALHM5, PRR29, ZNF296, UBE2D1, PLOD2, UMAD1, TNFRSF14, POSTN, TOGARAM2, SRP9, CPSF1, GOLIM4, CDR2L, EFR3A, D2HGDH, COL11A1, LNPK, CCDC40, SKIC3, ZCCHC24, SIGLEC11, ACTR2, CDH13, UHMK1, GFI1, TRDMT1, BCO2, GNG10, SEMA3B, SYNE2, ANKRD18A, EDIL3, ATP13A3, IP6K3, RPS6KC1, LRCH1, TEAD1, ZNF507, LRRC74B, ASPN, GXYLT2, GDPD1, CFAP157, SOCS5, CXCL12, COMMD10, DUS1L, TMEM52, HEXD, RNF180, C1orf159, CHST5, RIBC2, PLPP2, CYP1B1, ODAD1, FAM50A, STEAP1B, TTLL10, AXL, PARP10, SPRED1, SUGCT, CATSPER3, PJA2, ERICH2, GADD45G, BMI1, MYLIP, LAG3, GNG12, ENPP5, PPP1R16A, FBXL17, IL40, BAG4, TRIM47, SCAMP1, FGF1, CNIH3, SERINC1, TNFRSF18, ITGA11, RNF2, LRCH2, DNAAF1, ZNF260, UCP2, UQCRHL, CRISPLD1, CPEB4, CPNE7, ELAPOR2, MTPN, CD93, PTPN14, POLK, EXOSC4, NME9, CALD1, POMK, ZNF892, DEGS1, BAIAP2L2, CFAP276, FITM1, BMPR1A, RHPN1, CX3CR1, CFAP45, KLF4, FOSB, ATP2A3, CFAP70, AGR2, HYCC2, DERL3, TMEM106B, GPAA1, XRCC4, SH3BGRL, ARMC5, TTC33, HHIPL1, SPAST, TAFA3, GGH, C4A, ETV7, TSNAX, SDC2, COLEC12, MOB1A, COL10A1, CXCL5, PTCH2, CPE, CDRT4, STYK1, STK26, SULT1A4, TNFRSF19, BEST1, CCDC81, PLAC8, CNTN1, ARL13B, COL13A1, ISG20, RRM2B, PPP2R3B, PJVK, FBN1, IRF1, SEPTIN1, ITGB7, FPGT, ZEB1, DYNLT4, SLC7A10, TP73, CHRM3, CEP131, CD19, OAT, CENPX, XYLT1, CFAP90, GJA1, SAMTOR, KCTD12, LUM, DNAH7, FANCA, COL5A2, NUDT8, FNDC3A, ACTR6, RASGRP2, PSMB10, ALDH1L2, PRKAR2B, PKMYT1, AK7, GIPR, RECQL4, MAML3, GALC, SELENOO, GSDMB, KBTBD7, ACAP2, SERTAD4, CA8, SULT1A3, C1QTNF12, FLNA, ETV1, ACE2, FBXO28, PAIP2B, USP44, PIDD1, ADAM9, APOL1, TMEM167A, PRF1, TMEFF1, C5orf24, TESC, TIMP1, DENND6B, ADAMTS12, RFXAP, INHBA, SP4, PABPC4L, CFB, EGFL8, SLCO5A1, ATP2A1, HINT3, CCDC180, AMN1, CIMAP1B, VWA3A, FBXO3, IDUA, HSPA1A, MAP3K6, ITGA7, CYBRD1, AKNA, UTP25, NRGN, F13A1, PLAAT4, CBLN3, ACY3, CTBP1, OSGIN2, OTUD6A, NAA30, CFAP97, TMEM14A, ACSBG1, FECH, RAD54L, GBP4, CDKL5, TNFAIP2, MAPK15, ZDHHC20, TRUB1, VIPR1, SPTB, LCK, IMPG2, APOL2, CHRNA10, FASN, USP6, MBNL2, SLC4A2, MYO7A, SIGIRR, MRPL42, SLC25A24, DCST2, CCDC152, TEKT2, CD38, CTRC, MAP1B, FNDC10, CLDND2, DYNC1I1, OSBPL8, TEK, BEST4, PYHIN1, STX18, PRKG1, UCP3, IER2, OLFML3, TMEM88, KCNMB2, PROCA1, GMFB, BATF, SUZ12, CDK14, AKAP11, CXCR3, ENPP1, NIBAN3, CAP2, SLC30A1, SLC67A1, C4B, REX1BD, ITGBL1, MCC, ENAH, CREBRF, SLC15A3, SEC24A, PUSL1, LETM1, NAPRT, ACR, CFAP73, OSBPL10, NPIPB4, PHTF2, SLFN12L, HOXC6, COL7A1, ATE1, ARMH4, IPMK, PDE1A, S1PR4, MTFP1, SP6, SLC5A2, PACC1, PALS1, PCSK4, TMEM40, FBXL8, ADAMTSL1, POU2AF1, C1orf74, GZMA, PMFBP1, SNX22, SELENOP, GABRE, ZNF148, SART1, PHKG1, ASPHD1, FBXO27, GZMB, SNRPN, TSPAN18, B4GALNT4, PEX2, ITGB1, PTPRG, ZACN, GSDMC, TMT1B, UTP14C, ATG9B, LRIG3, DLEC1, TRAM1L1, BGLAP, PRDX3, ADGRG2, C5orf15, AP1AR, EXOC3L4, CCDC57, PIK3C2A, HLTF, POLN, KIF12, FAM151B, KIF26B, RRP15, NPIPB11, PIGN, SGPP1, ARL5B, JCAD, ALDH8A1, BIRC7, CTSK, PTPRCAP, RCBTB1, FCAR, STMND1, TNFRSF25, RSPH4A, ETFRF1, SAXO4, ATP6V1C2, LNX2, CD274, FBLN2, UBL3, VTA1, SLC38A4, SMAD5, SEMA3C, TNKS2, B3GNT2, CPT1B, DUSP11, ZDHHC2, KCNJ8, CFAP74, FZD4, SAMD3, TMEM175, CD6, OXER1, DNAH9, LILRB3, MYRIP, SKIL, ENPP4, SMIM5, PROM1, SDE2, IL32, CHIC1, RNF141, SSUH2, TCEA1, NCOA2, LRRC40, ABCA1, TMEM170B, UEVLD, CRIM1, SYCE1L, PSME2, GBP1, NOS1AP, ROR1, PANK3, MOV10, TACC3, FKBP14, FBXL6, ATP2C2, CPS1, SLC9A2, NRXN2, SACK1H, RNF213, ALG11, ZFP1, GASK1B, DNAJC22, FGFR1, ZNF112, LRRC45, CLCN4, KIF5B, CYP4B1, FTO, XKRX, PPIP5K2, COL8A1, ARL6IP6, DCN, CKMT2, MAMDC4, SOCS1, ARHGEF33, SYT11, COL8A2, ZNF570, BMP4, ERLIN2, NEDD1, DCPH1, COMMD2, PLAGL1, BMPR2, EFHD1, TLCD3B, DPYSL3, DMC1, CCR7, GCNA, NLN, APOL3, FMOD, SLA2, RAPGEFL1, MAPK8, CFP, RAD9B, PLAAT2, TSPAN2, KCNJ5, ITGB1BP2, GNB3, PSTPIP1, EDNRA, THAP1, TIGD3, ANGPT1, TTC34, ARMH1, UBE2W, FAM220A, DNAJC18, HOMER1, PERM1, TMED7, ARHGEF16, EEA1, SLC2A10, UBE2B, HEG1, GABPA, TAPBP, TGFB2, JAML, DTWD2, SDCBP2, SMIM31, WDR97, PRELP, L3MBTL4, LAMA5, OSR1, GPR34, TMEM123, CCDC88B, BSN, DEPDC1B, MLLT10, STRC, HSPA13, MTX3, CXCL2, QRICH2, SMPD3, DOK7, HSPB1, TBCD, B4GALNT3, DRC1, ADAT3, CBR3, ARRDC3, ARL5A, CDKN2C, RB1, SINHCAF, PKIB, PIEZO1, C19orf84, RGS9, STARD10, HAL, CFAP52, CSRNP3, HYCC1, GPX8, ABHD16B, PLEKHA1, CALML6, TMTC3, TWF1, TBX21, KEL, TFF3, ENOSF1, RUFY4, TBC1D10C, CFAP44, SYNDIG1

Column: 40169_2019_245_MOESM3_ESM.xls-Sheet1-Unnamed_1
Caption: analyses were initially performed by comparing the expression profiles of miRNAs and mRNAs between **3**  Additional file 3. The PRMNH composed by differentially expressed miRNAs and mRNAs
Genes (140): EXOC5, PAM, PIK3C2A, CMTM6, XYLT1, MUC1, NSL1, DUSP11, IL1RAP, GATA2, ZNF148, GTF2H3, SPART, KLF4, TMEM14A, ENPP4, ENPP5, TAP1, FRMD6, BPNT2, SUZ12, ARHGAP28, SDCBP2, RB1, GMFB, ZNF254, ABCA1, TWF1, TNXB, ATP13A3, BGLAP, FAM3C, SMCR8, WASHC4, HOMER1, RPS6KA5, MOV10, CSNK1G3, BMPR2, CPE, CYB5R4, CAP2, RAD54L, TEAD1, LMBRD2, CHIC1, UBE2D1, USP6, MAP3K6, GABPA, SOCS1, SCYL2, DUS1L, ENAH, FNDC3A, ANKRD46, RAB5B, AKAP11, FBN1, ITGB1, SESN3, CRIM1, ACSL4, SGPP1, FBXO28, NR3C2, HEG1, HOXC8, MBNL2, IRF1, HIF1A, SMAD5, TMED7, PPARG, COL13A1, KIF5B, TNPO1, TRUB1, ARL5A, GSTCD, NDFIP2, CCR7, CLIC4, ITGA7, MTMR6, TGFBR2, MLLT10, FANCA, CNTNAP3B, CD38, FKBP11, CXCL2, PJA2, TRIM23, VGLL3, TCF4, IMPA1, MAP4K3, POLK, DPYSL3, THAP1, HSPA1A, ACBD3, CDH13, TAF1A, RASA1, SINHCAF, JCAD, PRDX3, PTPRG, NFATC3, GNG12, GJA1, PFKFB3, LRIG3, COL4A5, LGR4, CDR2L, ERCC8, PANK3, SNX16, FZD6, SEC24A, PHTF2, ADAM9, PLEKHA3, BCL11A, POSTN, GALC, KIF26B, RAG1, TMEM88, KIFC2, PLAGL1, BMI1, FOSL1, MT2A, TSPAN18, MAP1B, EEA1

Column: 40169_2019_245_MOESM5_ESM.xls-Sheet1-Unnamed_1
Caption: As shown in Table 1 and Additional file **5**  Additional file 5. The feature of target genes of the identified miRNA biomarkers in PRMNH
Genes (92): PHTF2, SNX16, EXOC5, IRF1, CDH13, FZD6, CPE, ACBD3, GJA1, NR3C2, FRMD6, ENAH, MAP4K3, JCAD, POSTN, TAP1, RAB5B, DPYSL3, MAP1B, MLLT10, HOXC8, PIK3C2A, NDFIP2, TRUB1, NFATC3, TMED7, MBNL2, ACSL4, ANKRD46, UBE2D1, TGFBR2, CNTNAP3B, CCR7, CYB5R4, GABPA, ERCC8, RB1, ENPP5, ZNF148, PTPRG, FBXO28, SMAD5, RAG1, FKBP11, ATP13A3, BPNT2, GALC, MAP3K6, USP6, MTMR6, AKAP11, WASHC4, DUSP11, GMFB, THAP1, ARHGAP28, KIFC2, CLIC4, XYLT1, ENPP4, TMEM14A, SOCS1, IL1RAP, PFKFB3, FBN1, ITGB1, EEA1, ADAM9, TEAD1, HOMER1, BCL11A, FNDC3A, RASA1, SEC24A, PAM, TNPO1, ARL5A, CMTM6, HEG1, SUZ12, VGLL3, TWF1, SPART, RPS6KA5, TAF1A, BMPR2, FANCA, COL4A5, PPARG, ABCA1, LGR4, PANK3
